Paper: PMC7846023
Source: Rummagene, which extracts columns of genes from supplementary tables. Genes are given as human symbols even where the study used another organism, and not in the table's order.

Column: pone.0237554.s007.xlsx-top10_genes-Top_10_positive_correlation; pone.0237554.s007.xlsx-top10_genes-Unnamed_1
Caption: most negatively correlated with PAX5, a master regulator of B-cell development (Fig 1A left, **S2 Table**)  Pearson's correlation with SLFN11 expression during B-cell development.(XLSX)  Click here for additional data file
Genes (7): ANKRD28, CD226, DUSP7, NUDT2, PRRC1, UBR3, XBP1

Column: pone.0237554.s007.xlsx-top10_genes-Top_10_negative_correlation
Genes (6): OBP2B, OSGIN2, PAX5, PLA2G3, TTC24, ZBTB35
